Paper: PMC11065331
Source: Rummagene, which extracts columns of genes from supplementary tables. Genes are given as human symbols even where the study used another organism, and not in the table's order.

Column: ELSC-24-2200069.nxml-TABLE_2-Unnamed_1
Genes (7): RLN2, C6, C4A, C5, C3, C2, C7
